Source: Rummagene, which extracts columns of genes from supplementary tables. Genes are given as human symbols even where the study used another organism, and not in the table's order.

Genes (9): CD63, CD19, KIT, CXCR4, PTPRC, CXCR2, ICAM1, CD101, SELL
Column: 44319_2025_520_MOESM1_ESM.pdf-6-Target

Genes (8): CD69, CD4, PTPRC, SELL, CD8A, ICOS, CD27, CD44
Column: 44319_2025_520_MOESM1_ESM.pdf-10-Target

Paper: PMC12420820
